Paper: PMC9822106 (part 115 of 178)
Source: Rummagene, which extracts columns of genes from supplementary tables. Genes are given as human symbols even where the study used another organism, and not in the table's order.

Column: pcbi.1010761.s009.xlsx-Epi_GEMs-V4460
Genes (44): SPAG9, APP, DCAKD, KLHDC10, ABCD4, ZBED6, TRAPPC2, LYPD3, UCN, IL36RN, FCAR, CLCN6, SERPINF1, ZNF517, PHKB, SLX1A, PTGDS, MAGEH1, VPS33B, CCSAP, XCL1, KRT4, CEP126, OMD, ZBTB39, GFOD1, ZNF773, NFX1, ZNF384, SKIC2, CCR4, RNF170, CYGB, PALMD, MPZL2, GPNMB, PROK2, CITED2, TRIB3, RBSN, RGS16, TAB2, RTKN2, LRRC28

Column: pcbi.1010761.s009.xlsx-Epi_GEMs-V4461
Genes (44): BAMBI, FAXDC2, GGA2, IKBKE, CREBBP, WDR11, ZNF708, UVRAG, RAB27A, ZNF224, ATF7IP, PHTF2, CLDN7, SFI1, KLRF1, RAB9A, GKAP1, SAA1, GABPB2, FBXO31, TDRD9, SLC35E2B, ATP5MGL, SOX18, VPS53, WDR48, SOWAHD, ACSL4, S100A9, MATN2, TP53INP1, FGF4, CCNY, WWC3, CLEC4A, CEP57, KRABD5, CLASP2, SPNS2, NDOR1, RAI14, DSG3, NFATC2, CYBRD1

Column: pcbi.1010761.s009.xlsx-Epi_GEMs-V4462
Genes (42): CRY1, EXOSC6, SNTB1, ZBTB24, RDH11, PRR7, SRF, OTUD3, TDRD7, CCL28, C12orf60, POLR2J2, PARD6A, PRSS27, ITPR1, LTBP4, PCBP3, TPM2, BRAF, EPG5, KDM3B, PLCH2, WDR48, FES, AP1S3, LTC4S, UNK, ZNF222, CCL8, B3GNT7, RESF1, SORBS2, SYNE3, BIRC3, SRGAP3, FEM1A, TAF1A, UBXN2B, CMIP, JAG2, NCALD, DNASE1L3

Column: pcbi.1010761.s009.xlsx-Epi_GEMs-V4463
Genes (43): ZNF275, SOX17, PDS5A, SLC6A16, PAXBP1, TRMT1, SPMIP8, SS18L1, MAP2K6, CALHM2, POU2AF1, SPINK2, RNASEK, NPC1, PRRT2, DAPP1, EID3, NDRG2, AGAP2, BEX2, DHFR2, TBC1D31, LRRC2, RREB1, NKD2, S100A7, REXO1, NDE1, BBC3, AMIGO2, IL36G, ETV6, SMAD4, CYB561D1, LRIF1, MACC1, RBM34, SIRPB1, NOL4L, TMPRSS11D, USP36, RPTOR, IGSF6

Column: pcbi.1010761.s009.xlsx-Epi_GEMs-V4464
Genes (44): BIRC5, ZFYVE16, SLC40A1, CNKSR3, CHORDC1, ULK4, SOCS3, NR4A2, ISG15, SH2D2A, CD22, TRAPPC14, ADAM15, NPDC1, ZNF595, C1QA, SPIB, BASP1, FAM24B, ARHGAP19, CHSY1, TMEM116, HCAR3, DUSP2, ZNF775, B4GALT1, FBXO46, PABPC1L, SESN3, KIAA0825, FBXO48, DBF4, NCOR2, RFX5, BLTP2, APOBEC3A, RNASEL, FAM217B, FEZ1, STK38, SLC7A6, SHISA2, TCP11L2, ZNF682

Column: pcbi.1010761.s009.xlsx-Epi_GEMs-V4465
Genes (46): ZNF331, OXSR1, ZNF606, TTL, SERPINE1, SRD5A3, FAM76A, ZBTB18, AKAP5, ADCY7, CCL5, NLRC5, COLEC12, RAD51D, HDAC4, TFE3, C6orf132, NSG1, CCN2, EP400, MRPS24, CCNB1, MUC16, C3, ARL17B, HEATR3, LCN2, PRKAB2, KLRC2, MRPL53, NBEAL2, NAA25, SEMA4F, MED26, PANK4, SPATA20, ME2, NCOA1, ATXN2L, KDM6B, HERC4, AMPD2, ZNF282, RDH10, PCNX4, MMP25

Column: pcbi.1010761.s009.xlsx-Epi_GEMs-V4466
Genes (43): SESN1, TCEANC, CCL13, CMIP, PLEKHN1, CHM, AGO1, IRF5, ZKSCAN8, LIPE, CCNL2, ISG20, TMSB15B, MASP1, NFATC1, RAB3GAP2, TUBA1B, EPHB6, TNFSF4, ZNF445, MTMR11, CEP120, LY6D, CDA, RAB9A, NEFL, SAMD8, FOXK2, DICER1, ARMCX4, ZNF641, KIAA0232, SYNGAP1, POGK, PLAG1, SOX2, SLC49A3, KCNN4, USP6, KCTD7, CEP295, FCGR3A, CAMK1

Column: pcbi.1010761.s009.xlsx-Epi_GEMs-V4467
Genes (35): RFX1, EAF2, ARIH2, ANKH, CMTM8, GMPR, PLAC9, SENP7, ZSCAN5A, FABP5, TUBB2B, TIGD1, CSGALNACT2, TGFBR1, SSBP3, INKA2, ZNF121, EDRF1, CYB5R5, CDKAL1, CCNG2, COX18, ING1, MS4A7, MINDY1, ITM2A, TUBGCP2, FBXL20, PLB1, LRP2BP, TLR5, BPIFB1, GBA2, TMEM106A, EPHA1

Column: pcbi.1010761.s009.xlsx-Epi_GEMs-V4468
Genes (42): FAM167B, VNN2, SHISA2, RPL7, MYBL1, FANK1, TRAPPC5, FBN1, SPAST, DUSP1, TSLIG3C, WFDC2, C17orf67, TMEM154, ZHX2, FGFBP3, NAP1L2, TXN, KRT19, ITM2A, MCM7, GSK3B, PLEKHA2, PIP4P2, TMEM204, ZC3H12A, APLNR, ATP11B, MAPRE2, OSCAR, TRIB3, ZNF586, IER5, TGFBRAP1, DGCR8, MFAP2, SLFN12, PGAP3, CCPG1, ANK3, TOM1, RXRA

Column: pcbi.1010761.s009.xlsx-Epi_GEMs-V4469
Genes (43): TMEM65, PLCL1, PLXND1, RNF169, LGR6, RBM47, DUOXA2, INTS1, MBD6, NR4A2, KLF12, UBAP1L, CPQ, RAP1GDS1, INTS3, METTL16, TMEM127, MYOM2, ZNF429, IGSF8, DBF4, ZNF253, CSGALNACT1, PDS5A, TNF, SRGAP2B, CCR10, TBXAS1, ZDHHC6, FAAP100, AKR1C1, TBC1D24, KDM6A, TDRD9, QTMAN, LY96, MBTD1, TAS2R14, CTSC, DMXL1, GBA2, GPR65, SMG5

Column: pcbi.1010761.s009.xlsx-Epi_GEMs-V4470
Genes (41): RNASE6, NACC2, FAM177B, PTHLH, TMCO6, GPRASP1, MAP4K5, CAMK2D, LLGL2, CD93, DNAJC27, ABR, TAPT1, EPCAM, TIGD7, ACCS, SMG5, UTY, CACNA2D3, LMOD3, PANK4, PBRM1, SGK3, VSIG4, TEP1, CARF, BLOC1S6, MDFIC, POLR2M, SENP1, DGLUCY, FAM193A, PRR5L, TSHZ3, USP10, ATG16L1, TCTA, ZNF865, LYRM9, MTERF1, DNAJC13

Column: pcbi.1010761.s009.xlsx-Epi_GEMs-V4471
Genes (44): SQLE, IGFBP5, CITED2, CD9, WASHC4, GTPBP1, ITGAM, ZNF304, EPS15L1, MMP19, AKTIP, ADIRF, ANXA1, PRF1, IPCEF1, FNDC1, INTS15, CD302, TRAF6, KLHL36, CCP110, PSTPIP2, SOCS3, FKBP15, ZNRF2, SNTB2, PHF21A, MAFK, CTC1, TNFAIP3, SAA2, CEP126, STRADB, POC5, PXK, HAUS2, B3GNT2, BTAF1, CNOT8, SNCG, DEPP1, ZNF254, DHFR2, WRN

Column: pcbi.1010761.s009.xlsx-Epi_GEMs-V4472
Genes (41): RND1, CLEC7A, IL12RB1, URGCP, INTS1, KANK3, HLX, CSF2RA, MON1B, PARP8, FHIP2A, STAMBPL1, PROCA1, CXCL5, WDFY4, OTULINL, CARNS1, ALDH3B1, DUSP10, PIK3C2B, PIGN, SCPEP1, ZNF136, SHC1, TMSB15B, C11orf71, ME2, TPRN, ARID3A, ZNF407, RXRA, PTGDR, ASNS, MYL9, RBM47, CDK5RAP1, UBLCP1, MTMR3, CDKN1C, TMX3, MAP3K7

Column: pcbi.1010761.s009.xlsx-Epi_GEMs-V4473
Genes (42): CTDP1, AMY2B, TBC1D9, ZNF700, R3HDM1, LIX1L, BCL9L, APOBEC3G, ZNF839, CCDC152, ITPR2, MT1E, SH2D3A, UBXN2B, CEP350, CGRRF1, LRRC69, UIMC1, CD6, IGHMBP2, ARHGEF6, CEP295, C3orf62, LDLR, DOCK5, ANGPT2, MPRIP, EDN1, PLPP1, PRDM8, MAP3K7, IFFO1, CLN8, CEP120, TMC5, GPR171, WDR5B, ZFAND4, GCSAM, IRF9, C3, DBF4

Column: pcbi.1010761.s009.xlsx-Epi_GEMs-V4474
Genes (45): C21orf91, XIAP, FAM217B, TSC2, TRUB1, TSPOAP1, FAM221A, BAG5, CXCL10, ICA1L, RLN1, SLC60A2, GOLGA7B, PDK3, ADAP1, SLC7A5, ZNF394, HEATR5B, CCN2, ARMC7, ZNF573, GOLPH3, MVD, RNASEL, PHF6, KRT78, NFKBID, RIC1, MMP11, SPMIP4, CLN3, TMEM86B, ZBTB20, CREB3L2, ZNF517, CSF1R, PCDH12, KDM1B, LGALS7, GAPT, IGIP, DDX51, PARP16, SLC2A13, SEL1L

Column: pcbi.1010761.s009.xlsx-Epi_GEMs-V4475
Genes (39): FBXO48, MCF2L2, OTUD7B, PRKCH, TFR2, GSTM3, IER5, DHRS3, GOLGA8A, MLKL, STAG1, GSTA1, BLTP1, COL1A2, DYNC1LI2, NUP98, FGFBP3, SLFN13, DERL3, ABCA5, ESAM, LGALS9B, PHF7, LIMA1, TMEM62, BCLAF3, ABCD4, SPMIP8, SH3TC1, CEP135, RFWD3, CD247, ITGA5, DGKQ, ARHGEF6, TCF7, RAB33B, AP1M1, IL6R

Column: pcbi.1010761.s009.xlsx-Epi_GEMs-V4476
Genes (40): TAMALIN, HOXB3, A2M, UBXN2B, C2CD3, ZBTB18, IRF7, PRR12, KLHL2, DAGLB, SNIP1, MALT1, PPM1M, U2AF1, SAMD4A, CUL2, UBR2, UTF1, MCEMP1, PKN2, ZNF524, KDM3B, MESP1, TCFL5, SERPINB4, CCN2, USP6, NBPF15, BTBD9, ZNF451, TOB2, PPM1A, USP9Y, PSAP, CLEC14A, PIF1, ASRGL1, CCDC32, CSGALNACT1, MAP2K4

Column: pcbi.1010761.s009.xlsx-Epi_GEMs-V4477
Genes (43): CRIM1, ENPP4, OTULINL, WNT5A, VPS50, DLG1, CD83, FEZ1, SLC15A4, GHRL, CNOT10, ALDH1A3, ABCA2, MBD2, FAM193A, ZNF683, RIPK2, CDK5R1, TPRG1, PODXL, CXCR5, KDM2A, ZBTB10, PRSS8, AP4B1, TMTC2, ARMCX5, CCNT2, BCL3, SPINT2, C5orf22, SLC7A5, SORD, MSLN, RPS6KA3, PLAG1, KCTD18, COL7A1, PPP1R16B, RABGAP1, H2AX, P2RY10, DENND4C

Column: pcbi.1010761.s009.xlsx-Epi_GEMs-V4478
Genes (38): ASNSD1, CAPRIN2, BCL2L14, KIF5C, BLK, ZNF668, C1QC, COL5A1, CXCL17, GXYLT1, ZBTB14, ZFP62, NBL1, ZNF701, KYAT1, SAMD3, TPM1, NUDT7, EPHA1, SYNPO2, GTF2H2C, NLK, ZEB1, NOXA1, UBXN11, TTYH3, RCSD1, COL5A2, TRAF6, ZC2HC1C, ZBTB40, RNF138, EGFL6, PRF1, C1QTNF3, JDP2, TAB2, HCAR2

Column: pcbi.1010761.s009.xlsx-Epi_GEMs-V4479
Genes (44): ITM2C, PLEK, STATH, SLC12A6, IGFBP6, ZSWIM9, MGRN1, CRIM1, CNKSR3, ATAD2, ZNF224, RAB3GAP2, PGGHG, ZFP62, SWT1, TP53INP1, ZBTB37, CASC3, AHNAK2, SLMAP, USE1, LPIN2, CLK2, RFX1, RNF41, DEFB1, MICU2, ESF1, CYB5D2, RNF39, CD248, FLVCR1, RCBTB2, PHF2, HCK, LASP1NB, CSF2RA, ADA2, ZNF587B, ZSWIM6, ING3, IL12RB2, URGCP, XPA

Column: pcbi.1010761.s009.xlsx-Epi_GEMs-V4480
Genes (40): GABBR1, IGSF22, LRRC75A, PRSS57, BICD1, H1-4, U2AF1L4, RB1, IKZF4, ADNP, SHISAL2A, CEMIP, FAM228B, SECISBP2L, MXI1, ZNF738, KLHL27, F2R, CEMIP2, MYB, DENND4B, ATXN3, AGR3, TRIM73, PROX1, MGP, MLKL, TMEM181, GNAQ, MORN3, HSPA1B, GIPR, ST8SIA4, UQCC5, INO80B, GSR, PLCB1, NBPF3, GPAT4, TTC7A

Column: pcbi.1010761.s009.xlsx-Epi_GEMs-V4481
Genes (44): MEGF9, IL1RAP, CYB5D2, PLCB1, MAP1LC3B2, SH3YL1, CD59, PIP, CCDC57, GTF2IRD2B, EID2B, SFRP4, RAB11FIP2, C1QTNF3, ZNRF2, GNG2, RANGRF, IFI44, EFEMP1, RFFL, NISCH, MYBL1, SLC25A42, PITPNM2, ZDHHC18, CXCL3, PPP1R3F, STRBP, ZNF282, SHISA2, SMIM1, DNAAF9, EIF5AL1, LMTK3, GPATCH2L, CATSPERG, PPM1F, KRT80, IRF9, JADE2, TACC3, TNFSF10, ITCH, TRMT10B

Column: pcbi.1010761.s009.xlsx-Epi_GEMs-V4482
Genes (40): SCN3B, NUP107, RSAD1, DENND2D, ZNF282, PRCD, ZNF736, ATXN7L1, CD300A, EGFL7, SMURF2, CCDC14, BDP1, TMEM182, ARID4A, GALNT2, PIAS3, CDKN1C, DTNBP1, PRKAR2B, URGCP, JAK3, CTSL, FCRL3, SPAG9, AGTPBP1, ZNF182, MAP3K1, CCDC191, USP4, RFESD, PXYLP1, RFNG, LENG8, TUBA1B, PRDX1, SAMD9, TAS2R14, EPG5, MFHAS1

Column: pcbi.1010761.s009.xlsx-Epi_GEMs-V4483
Genes (41): GTF2IRD2B, MT1E, DENND5A, STXBP2, DHX57, ZNF561, SYNJ1, KRT13, CMTM8, FNIP2, MMRN2, CHML, CDK19, NPC2, SH3TC1, SFRP1, SMCR8, RP9, RAB12, IL1B, TMPRSS11E, CDKN2AIP, ABCD1, ZNF117, NF1, PAQR6, DNAAF9, SERPINB3, NKRF, CNNM2, DCAF15, ARID2, MTG1, MICAL3, SMG6, INHBA, NRL, TNRC18, NFATC2IP, ERRFI1, TCTA

Column: pcbi.1010761.s009.xlsx-Epi_GEMs-V4484
Genes (41): BEND7, FASLG, CCL13, ADARB1, HERC2, H6PD, ARAP1, SLC49A3, NEDD1, KANK3, PTER, CNNM3, CLCA2, ZNF76, INPP5K, SLC25A35, RNF138, KLRC2, RBM12B, HEATR5B, JAZF1, DICER1, CCDC97, IL1RN, RC3H1, IL6R, SPRR2F, MITF, LMO2, TEPSIN, APLNR, TTC32, MAGIX, ZNF814, KCNJ8, POLR3A, HIPK3, ABCB7, ZFP82, SFN, LPL

Column: pcbi.1010761.s009.xlsx-Epi_GEMs-V4485
Genes (40): MAP7D3, MOAP1, TMF1, SPAST, TIGD7, STYX, AKT2, NUP210, CDK11B, CALCOCO1, ATXN1, GPAT4, SEL1L3, RFXAP, CD1A, ZBTB48, MORC3, STK38, ZNF101, RRAD, ZFP14, CAPN10, TRAT1, ZNF585B, ZHX2, AFF1, ADGRL4, HMOX1, RASGEF1B, SLC16A10, ZNF845, RNF169, TRIM35, RSAD1, ZNF708, FAM193A, KIF19, ARHGEF9, LRRC7, H4C5

Column: pcbi.1010761.s009.xlsx-Epi_GEMs-V4486
Genes (46): BCL6, APBB3, SMCR8, GM2A, JAM2, ADNP2, CAPN10, CYYR1, EIF5AL1, DCTN4, DDX51, FXYD7, KLRC4, MON2, SMG7, NMT2, SCGB3A1, UMAD1, SYP, FEM1C, GPALPP1, GAPVD1, CAPN15, RTKN2, AQR, MYADM, BLTP3A, RUNX3, ZSCAN25, KANSL1, ABR, CARS2, DGCR6, SHC1, TYROBP, PLEK, MAP3K14, ZNF554, S1PR1, WDR59, TMEM63A, PHTF1, MAST3, NR2C2, SP140, PYGO2

Column: pcbi.1010761.s009.xlsx-Epi_GEMs-V4487
Genes (42): MLLT11, ZSCAN16, MRNIP, CCR2, RAB31, BRWD3, PLCH2, ANKRD22, OTOA, HEATR3, DUSP22, BCO2, CSF3, CXorf38, SEMA4F, CDK5R1, SLC22A15, ANKRD36C, RAP1GDS1, EREG, AP1G2, CHSY1, LY6G5C, PHF7, LEPR, PRRX1, RASA1, GSTM3, VTI1A, IGIP, CCRL2, RASA2, RGL4, ZDHHC6, AGR3, PABPC1L, CSF2RA, APC, ADNP, TRAF5, TNC, BACH1

Column: pcbi.1010761.s009.xlsx-Epi_GEMs-V4488
Genes (43): LMTK2, H2AC20, SLF1, POLRMT, TRIM13, PTP4A3, PREPL, ADAM19, SENP6, TNRC18, MNT, TOP2A, INTS3, DGLUCY, SUPT3H, ZNF646, TUBA1A, AARSD1, CASD1, HEMK1, GIMAP7, PTPRB, CLCN7, HYPK, LIPT2, TMEM170A, RETREG3, COL6A1, TTC16, ASTE1, TAS2R4, ANKAR, MAN2B2, TAB3, FAM174B, PPP6R1, UGGT1, TNKS2, CCSAP, SMG6, DUSP1, RGS2, ASB1

Column: pcbi.1010761.s009.xlsx-Epi_GEMs-V4489
Genes (43): CNOT6, S100B, SSBP3, MARF1, F3, TRIM13, TNPO3, WDR54, CDC14A, NAPEPLD, CACNA2D4, PPM1F, STC2, CDAN1, ATG9A, NOMO1, NRP2, PPM1M, BDKRB2, ABCA1, NR5A2, LEAP2, LYG2, CHST15, NBPF11, KRT81, LHFPL6, PRRC2A, LMNB1, SYNC, ANO9, USP51, ELMO1, ZNF101, C5orf22, MLLT3, C2, RBBP5, UGDH, RAD9A, PDE12, TC2N, DNMT3A

Column: pcbi.1010761.s009.xlsx-Epi_GEMs-V4490
Genes (42): NUP50, LMTK1, MCTP1, TRIM21, RASSF4, PMAIP1, SPSB2, LPCAT2, CMC1, RGS16, MVD, CMPK2, P4HA1, SWT1, CEP85L, C18orf32, DDX60L, TMEM191B, RPTOR, PRKAR2A, SNAI1, IL6ST, CARS2, URI1, ANKRD36B, PIF1, TTC33, GLCCI1, NUP98, WDR73, CD6, CRADD, MFAP4, BLTP3A, ATG2B, SRCAP, ASGR1, UBOX5, ADGRL4, HAUS3, CRTC1, TRIM23

Column: pcbi.1010761.s009.xlsx-Epi_GEMs-V4491
Genes (39): GGT5, TNFRSF9, PER1, MROH8, ATOSB, SLCO2A1, TTLL3, ZNF142, PARP8, CENPF, DOCK11, ZNF254, WNT10A, LHFPL6, RNF6, SETDB1, PSEN1, RNF216, MON2, TMEM154, ZNF516, ACP6, CWF19L2, SWAP70, ZNF33A, SP4, SDE2, SFRP2, RHOT1, PABIR2, VILL, FTH1, JDP2, ECD, ARMC2, KCTD18, CPNE7, GLMN, CDAN1

Column: pcbi.1010761.s009.xlsx-Epi_GEMs-V4492
Genes (44): NR1D2, SLC30A4, CD40LG, BATF, FOS, PASK, CHMP6, GZMM, PCLAF, SEL1L3, AXL, OGG1, TMEM181, USP51, RCAN1, ZNF225, LAMA3, ZNRF1, PGM2L1, SCGB1A1, LSM14B, MMP19, TNFRSF17, HELLS, ABCA7, SLC25A40, GBP3, CD55, INPP5B, PLK1, TBC1D24, ZNF484, COL5A3, ABL2, ACER3, ACE, RPS27, ZNF624, ZNF764, CEP78, HDAC10, PBX4, SRBD1, TTC16

Column: pcbi.1010761.s009.xlsx-Epi_GEMs-V4493
Genes (46): EXOC3, CEP290, UGGT1, LEF1, ZNF567, CCDC82, RBM43, RBM27, SGK1, WDR76, CLDN10, TMEM143, LIX1L, COL5A3, SST, SEC16A, TPM2, PTPRE, SARDH, PPP6R1, ATAD2, DKK1, C1orf174, ACKR4, PRKD3, TLNRD1, RNF138, REC8, GRAP2, AMY2B, BBS2, AREL1, CCL2, GNPAT, CPNE5, MIA3, TCHP, KDM5D, IRS2, RNF44, FABP4, SETDB2, ASXL2, NPTN, SELP, INPP5K

Column: pcbi.1010761.s009.xlsx-Epi_GEMs-V4494
Genes (44): AVL9, POLM, ADCY4, CLOCK, MAP3K8, CCDC144A, AGFG1, RASSF7, IL3RA, SFRP2, KDM6B, MAPK11, TBPL1, PRKX, USP49, NSUN5, NTHL1, ZNF398, OAS1, RFX5, MILR1, SLC30A7, TMPRSS11B, IGFBP5, SBNO2, ECM1, ALDH2, TIAM1, FAM221A, P4HA1, CNNM3, ZNF10, ATP2B4, GCNT1, PLK2, LIPH, CALHM6, SLC25A30, DIP2A, KIR2DL4, HDAC10, TCEANC2, JADE1, RADX

Column: pcbi.1010761.s009.xlsx-Epi_GEMs-V4495
Genes (44): SFI1, SGSH, DHX58, SHC1, ARRDC2, HPS3, GCNT2, FRMD4A, CSF2, SYNGR1, FBXW8, TRIM59, MSI2, ZNF217, MXRA8, HVCN1, FUT7, TNFRSF11B, SETD4, TNFRSF12A, LGALS8, USP47, ZNF440, PRKCD, POLR3E, MYSM1, ZCCHC3, LIPT1, ACAA2, DOCK10, ARK2N, TTPAL, R3HCC1L, CASD1, PSD4, ASAP1, CALHM6, RNF168, YPEL1, GZMH, MRPL53, NEIL2, FAAP100, ZNF33A

Column: pcbi.1010761.s009.xlsx-Epi_GEMs-V4496
Genes (41): CD248, LYL1, ADGRE2, RAI14, ACOT4, TRMT2B, H2BC21, VPS11, TRABD2A, DHX38, SYNE1, TBX21, CITED2, PLAGL2, CRYAB, ATOSB, KPNA5, DKK1, HNMT, MED13, INPP5F, PRSS23, TULP4, CCDC82, CATSPER2, IGFL2, ITIH5, ZNF324, FSCN1, VEZF1, MFSD8, CD9, ITGA9, MEOX1, AP4E1, NPIPB5, USP33, KBTBD2, PATZ1, SLC16A7, ZNF689

Column: pcbi.1010761.s009.xlsx-Epi_GEMs-V4497
Genes (39): ZEB1, MCRIP2, CXXC1, DUSP18, SPARC, CCDC146, ING1, JSRP1, BLTP2, ELMO2, MXRA8, MESP1, DGKD, ASRGL1, CDK19, SPON1, SERPINB3, ARHGEF11, PECR, KLHDC7B, STRN, TRAF5, DEGS2, CSAD, ENTPD1, CIDEB, UGDH, ACSS2, C5AR1, ZNF682, MEMO1, MB, PAQR3, UGCG, SAXO6, ZNRF2, JMJD6, CSTA, CYTH3

Column: pcbi.1010761.s009.xlsx-Epi_GEMs-V4498
Genes (43): PCED1B, CTBP1, ITPRIP, ABCA1, PIKFYVE, SDC2, SYTL3, PDLIM4, KLHL25, HNMT, TM7SF2, ATG16L2, MTMR4, CES2, SLC7A11, GMEB2, PLVAP, CXCL11, IL1R2, RBKS, RC3H1, ZFHX3, KICS2, EIF3C, LIN37, EEIG2, NKRF, VCPKMT, MKLN1, ZNF101, TCP11L2, CSAD, MOB1B, TARBP1, ESR2, SERPINB5, NUDT7, MAFB, PPP3R1, ALS2, COX4I2, RNF130, BAG3

Column: pcbi.1010761.s009.xlsx-Epi_GEMs-V4499
Genes (42): FAM76A, CLEC4A, FRMD3, NUMA1, PCOLCE2, TIRAP, ZNF600, SAP25, ZNF549, SLC16A11, KLHDC10, NECAP1, ZNF296, CP, SERPINB13, CPNE2, GBP3, NMT2, SAT1, SLC2A6, NRP1, PTCRA, ADPRM, C3orf62, FRMD8, DNAJB4, ZBED4, GALC, CEP250, SPRY1, SLCO2A1, PRDM8, AXL, IGIP, ANO6, GLIPR2, RHBDF2, FES, AKAP8L, GNB5, CTDP1, PGF

Column: pcbi.1010761.s009.xlsx-Epi_GEMs-V4500
Genes (43): RIMKLB, ARMC7, HSPA6, JAK3, C1S, LY96, STAMBPL1, LILRB1, RIC1, STX1A, ARSG, GPX1, APOBEC3D, DDX19A, WDFY1, CHM, SLC71A2, ATF3, DHRS9, IFITM3, SLC43A2, JHY, BTN3A3, C1orf54, CCDC184, MON2, SFRP1, AKTIP, TMEM158, ANKS3, HTT, RPS6KC1, ZNF554, ARHGAP1, SPNS2, RAB30, PLCE1, PIP5K1B, ZNF121, BCAS3, TNFRSF1B, MAPK11, AUTS2

Column: pcbi.1010761.s009.xlsx-Epi_GEMs-V4501
Genes (41): MAP3K3, ETS2, CSF3, DOP1A, ZNF107, PTCH2, PPP1R9B, OGT, BASP1, ZNF582, PCNX2, C2orf42, GNAQ, H2AC20, LAMP3, TOR1AIP2, RASGRP1, CXCL14, MPHOSPH9, USP6, FOS, MS4A2, SEZ6, NCK2, MCAM, ULK2, HINFP, ACBD4, NXPH4, SLC7A6OS, ADGRL2, NOL10, SLC16A6, RELCH, INO80B, RBBP5, PODXL, PCBP3, RPAP1, ZNF571, SGSM2

Column: pcbi.1010761.s009.xlsx-Epi_GEMs-V4502
Genes (43): RNF168, CHI3L2, LPCAT2, SERPINB9, CAPN12, HPS1, PPP1R15B, ZNF684, SLFN11, APOBEC3F, SEMA3B, GXYLT1, GNG7, SHLD2, H1-3, RDH10, MAOB, ICOSLG, MIGA2, GZMH, NAIF1, RAMP1, PHF8, ADIRF, TAF1A, PTGR3, CACNB1, LYVE1, DAPP1, MAST4, WDR82, ARHGEF3, PPM1K, SNRNP48, DMXL2, TMPRSS2, FEM1B, IGSF6, DCP2, EGFL6, PFKFB3, SYNPO2, ITFG1

Column: pcbi.1010761.s009.xlsx-Epi_GEMs-V4503
Genes (41): ISLR, PHF12, OXNAD1, ZBTB33, RGCC, DGAT2, IL1R1, RIC8B, TIGD1, ACOT7, TRAF6, ITGA6, RUFY2, ITIH5, ASPM, DNHD1, FAM117B, SEPSECS, TNF, NAA40, PI3, SYTL2, ZNF562, TAF1A, H2BC5, PRXL2A, RAB33B, H3C10, ZNF2, DHRS9, MMEL1, KCTD7, AGR3, RBM27, CFB, RNF14, WDR7, PANK4, DHX37, GABBR1, TMEM164

Column: pcbi.1010761.s009.xlsx-Epi_GEMs-V4504
Genes (40): NID1, TECPR1, IPMK, PDS5A, ICOSLG, GRK3, CRY1, PRMT7, RAB20, ATF7IP, BRF1, ELMO2, ARHGAP26, BCOR, TMEM140, GAPVD1, PYROXD2, TNFRSF13C, FAM169A, ASB2, ZNF800, KLK11, VIRMA, ZNF775, SMCO4, CD86, FBXO41, CYP3A5, HHAT, FAM110A, HERC3, IKBKE, MRNIP, CD2, WDR48, TNFRSF25, ZNG1E, PLTP, ZC3H18, TGFBRAP1

Column: pcbi.1010761.s009.xlsx-Epi_GEMs-V4505
Genes (42): F8, PARP4, ZBTB18, RPRD2, BTBD9, ZCCHC3, LRRC8B, NIPAL3, NLRP3, FBXO21, NOMO3, FCRL6, PPM1K, GCNT1, SOD2, PIK3C2B, LIM2, EDN2, RNF14, TMEM120B, NEIL2, CSNK2A2, KIN, B3GNT7, ZNF701, DCLRE1C, LRRC75A, ZNF254, CUL2, TREM2, ELF3, RPL7, MAN1A1, RBP1, RBP7, THAP1, ZNF790, ZNF778, ABCA2, LGR6, EFNA1, RLF

Column: pcbi.1010761.s009.xlsx-Epi_GEMs-V4506
Genes (42): GRK3, TPRN, CPEB2, FCHSD1, USP9X, ABCA7, CBLL1, SFXN3, PYHIN1, ZBTB35, CCL19, CCL5, NOL9, MAFF, FRYL, AP1AR, AGFG2, RXRA, ARB2A, FBF1, FCGR2A, GPR84, BRWD3, MT1H, NR2F2, SUZ12, FIZ1, AJM1, NFE2, TAGAP, ZNF770, TNFSF15, IL7R, CCDC71L, TRPS1, EAF1, FOXO1, OVOL1, ZNF785, AXL, ZNF567, FBXO46

Column: pcbi.1010761.s009.xlsx-Epi_GEMs-V4507
Genes (46): ARHGEF11, ZNF605, PKIB, TAGLN, TRIM41, NFKB1, IFI30, NHLRC4, NKRF, VILL, PRKAB2, EIF5A2, DOK3, ZNF766, FOXO3, FBF1, GABPA, EIF4E3, CIDEB, NID1, TPP2, REC8, ABHD10, FHIT, NFIL3, C20orf204, METRNL, ZNF784, GMIP, HACE1, ADAP2, ST3GAL1, CDH11, HP, RNF130, TSPAN1, RIC1, TTC39B, BCAS3, RBM14, IGFLR1, FGFBP1, IL1A, SCX, LASP1NB, KRIT1

Column: pcbi.1010761.s009.xlsx-Epi_GEMs-V4508
Genes (41): ANKRD35, INPP5A, CHST15, MIGA2, ZNF559, C2orf76, CLEC5A, PLEKHO2, ASNS, NOTCH4, VPS18, KIR3DL1, NEXN, CENPB, PCID2, TMEM106B, TMEM80, SPON2, DOCK10, OLFML3, HPS4, TOB1, EID3, JCHAIN, THAP2, UBR1, TRAFD1, BBIP1, ZNF224, PRKCD, SPINK2, RMDN2, TPRG1, COQ10A, ZNF507, MSR1, ENTPD4, PTPN9, RTKN2, PPP1R21, ZNF280C

Column: pcbi.1010761.s009.xlsx-Epi_GEMs-V4509
Genes (40): TSC2, ACVRL1, DFFB, FST, BRAF, MTF1, PMAIP1, OXNAD1, DCAF1, ASB1, ZNF839, GPR82, FGFBP2, NUP43, GTF2IRD2B, ZNF331, PRKCH, POLR3A, BPGM, GSN, CSF2RA, FSTL1, CD70, PDE12, MADD, CISH, GGT1, OGG1, ZNF211, N4BP2, ZNF787, ZNF10, SCLT1, FILIP1L, IL7R, FAM221A, PBXIP1, NOTCH1, IL6, TSPOAP1

Column: pcbi.1010761.s009.xlsx-Epi_GEMs-V4510
Genes (41): MAFK, FCHO1, L1TD1, FABP5, NCOA6, WDR5B, NLRP12, ARMH3, ZNF606, FUCA1, BCAS1, CXCL6, CWC22, FHIP2B, WDR73, GTPBP10, CUL4A, PHKG1, ATP2B4, PBX2, MMP3, HEATR5B, TMEM182, PDP1, CD247, EXOC8, KCNMA1, ZNF564, ZNF628, POFUT4, CNST, ZNF224, NCDN, GNLY, MBTD1, ZNF77, KCNN4, GEMIN7, SWSAP1, NAF1, IL2

Column: pcbi.1010761.s009.xlsx-Epi_GEMs-V4511
Genes (40): ECE1, ZDHHC7, SMURF2, S100A2, ZNF780A, ZNF761, EFNA5, LAIR2, ITGA4, ZSWIM6, WDFY1, RAD9A, TNRC18, MAP3K10, ZNF764, PLA2G6, TNFSF13B, ACSM3, FBXO31, ZNF18, MBD3, ITGA2, P4HA2, FBXO38, POLR3E, ANXA3, VNN1, AP3S2, ALDOC, MFSD8, E2F3, RAB3D, CCL4L2, SETX, SLC30A1, HMGB2, ZNF780B, PYROXD2, NAA25, RASA3

Column: pcbi.1010761.s009.xlsx-Epi_GEMs-V4512
Genes (42): CENPB, DOP1A, TMEM209, SATB1, S100A14, CPEB2, ZNF284, DMAC2L, PPP2R5A, NCKAP5L, FHOD1, CNNM2, KDM5C, FAM199X, PFKFB3, TRMT2B, GCNT2, INO80B, SNCA, RAMP2, ARL11, ZNF26, ALPL, GZMA, CNTRL, JAZF1, NPEPL1, PIK3CA, ZNF410, MPHOSPH9, RAB8B, WBP1, TPCN1, NKRF, CADM1, ZSCAN25, ZDHHC17, MRPL10, ARHGAP25, ABI3BP, TNFRSF10D, KSR1

Column: pcbi.1010761.s009.xlsx-Epi_GEMs-V4513
Genes (40): FAM184A, PGF, SYTL3, GFOD1, IL4I1, PFN2, SNX22, S100A2, SPARC, NSUN6, PREPL, TMX3, CCDC170, HIPK2, ZNF684, EPHA4, SMOX, ACYP2, P4HA1, ID3, TLR6, MFGE8, CAPN15, ZNF461, SYNJ1, ARL17A, LAMP3, LYG2, ZBTB11, FBXO32, KSR1, ITIH5, DDX60, CHRNB1, VIM, SLAIN1, PROSER1, TXK, ZNF700, CH25H

Column: pcbi.1010761.s009.xlsx-Epi_GEMs-V4514
Genes (46): PITPNM1, CCL2, POU3F1, RAP2C, PRSS23, ZNF155, PIAS3, PGGHG, ZBED6, INSR, KLK6, NUP153, ZNF426, BST1, ARMCX4, ATXN2L, ELMOD3, SLC25A37, BATF, UXS1, TIGD1, ZNF430, SMAGP, METTL18, ZNF624, IPCEF1, SPRY1, SFRP1, CCL22, HUS1B, XAB2, MAGEE1, DGCR2, AHNAK2, SETD2, ACP5, BBS9, ALS2, AKR1C1, INTS6L, PRKACB, FIZ1, FBN1, ZBTB37, PHKB, ABLIM1

Column: pcbi.1010761.s009.xlsx-Epi_GEMs-V4515
Genes (44): S1PR2, ZFHX3, ZNF514, SGF29, TDRD9, EPC2, MEF2D, NR4A1, TNIP3, PIEZO2, ANKRD22, GADD45B, BIRC3, ARHGAP1, PRKACA, FAXDC2, PRELP, PRCD, CEPT1, RIPK2, ERGIC1, ATXN7L3B, TNRC6A, CCN5, TBC1D10B, CMTM8, CRADD, BDKRB2, NPIPB5, KRABD5, GPR82, SOSTDC1, XYLT1, ARNT, BMAL1, NMUR1, INTS4, PPP1R3B, PRSS22, VILL, CHD7, BNC2, SNX30, GCNT1

Column: pcbi.1010761.s009.xlsx-Epi_GEMs-V4516
Genes (43): GATD3, ZNF75D, LEAP2, SAP30, ITGB6, EBI3, DGCR8, WBP1, VPS13B, UBN2, SAMD4A, COLGALT2, LYL1, APCDD1, RAB11FIP2, ADNP2, ZBED2, MXRA5, SERPINB3, EPHB6, VPS8, CCL23, ATXN1, TSPYL4, CLEC7A, WDR11, ZNF624, OSBPL10, ARSG, CSRP2, H4C8, CHD1L, OXNAD1, RASA3, TRERF1, TOP2A, C1GALT1, CD1E, AGO1, BIRC5, KBTBD3, CES4A, CXCR6

Column: pcbi.1010761.s009.xlsx-Epi_GEMs-V4517
Genes (46): BLTP3B, SDR16C5, KRT81, SYNGR1, ZBTB14, IL1A, PIGA, ADGRF1, VPS53, SLC35E2B, SMG6, RTP4, SLC43A2, MBOAT1, MRPL10, IDE, HIVEP2, SH2D1A, FOXN2, ADNP2, JAK3, S1PR2, APBB1, ATP11B, LMBRD2, SULT2B1, OTUD1, HELLS, ATXN3, CYB5D2, CD83, AP1S2, PRKAA1, NOTCH3, DERL3, CDC42EP3, ARMCX4, SCO2, SLC15A4, PIGG, ST3GAL5, PARP6, UBE2V1, IGF1, TNFRSF13C, H2AC6

Column: pcbi.1010761.s009.xlsx-Epi_GEMs-V4518
Genes (40): RGS3, RNF168, TBC1D24, POU3F1, CUX1, NKRF, LRRC69, ZCCHC2, QTMAN, IDNK, DOP1A, WDR26, HUS1, ITPR1, PITPNM1, CD86, GPATCH2L, ZDHHC17, TENT5C, TRAPPC10, GATA3, HAUS2, FAM3D, CRLF3, KRTDAP, KBTBD7, UBE2S, APPL1, MAP3K8, CCR7, AGO4, GSE1, LIMS2, TK2, CASP10, NDRG2, TBC1D4, RGS5, EPHA4, APBB3

Column: pcbi.1010761.s009.xlsx-Epi_GEMs-V4519
Genes (40): ST6GALNAC3, IST1, NCF4, SLC27A3, BLTP1, HSPA2, PYROXD2, TNFRSF13C, ZNF280B, MESP1, MT2A, MCTP2, ANKH, AEBP2, SAP25, PCNA, ZNF317, GSPT2, CDHR3, AKAP17A, UPF3B, TAF6L, IL4R, RGP1, IL1RAP, DCAF5, ANKHD1, MAML1, ANKRD36B, BMF, ETV6, AMPD2, AUTS2, WDTC1, UBR4, KCTD13, CLDN7, HELZ2, YBEY, PLEKHN1

Column: pcbi.1010761.s009.xlsx-Epi_GEMs-V4520
Genes (46): PGAP6, MIDEAS, ZNF155, DTHD1, SERPINB2, ZBTB39, HFE, ADAMTS2, SNAI2, ZG16B, ANKRD36C, ZNF134, ARHGAP25, FAM110A, NGLY1, ZNF628, C19orf47, TAOK2, SLC8A1, CKS2, SQLE, SPSB2, DUSP28, DLC1, UXS1, ASB2, SUMO4, IKZF5, PGBD2, MX2, KLF8, HSPG2, RALGAPA2, CCDC3, CCDC14, HES4, NTHL1, FBXO3, DERL3, FCHSD1, CYP4V2, BLTP3A, PHF7, EXD3, SLC46A3, RFLNB

Column: pcbi.1010761.s009.xlsx-Epi_GEMs-V4521
Genes (41): KDM5D, CRKL, ASPM, ZBTB33, LIMD1, NPHP3, ARHGAP27, CCDC136, KLHL15, SKIC3, ATG13, SPINK6, QTGAL, NBPF14, EHMT2, UBR4, STK39, TRMT2B, PHACTR1, DGKD, SNCA, PTGDR, UTS2, LIX1L, GALNT11, BACH2, EGLN3, GKAP1, ADAT1, CHD8, PYROXD2, WDR5B, FAM25A, TRAPPC5, ASF1A, COA6, ST3GAL6, TMEM62, ZNF320, YY1AP1, TUBGCP4

Column: pcbi.1010761.s009.xlsx-Epi_GEMs-V4522
Genes (42): CDCA7, CD300A, AGL, CD6, KLF10, DUS2, ZNG1B, GLMN, SCPEP1, KIAA0232, SLC25A44, ALDH1A3, CAVIN3, CA9, RC3H2, TRIM5, TMF1, NMB, HINFP, TUBA1A, SLC38A12, RNASEL, PXYLP1, GATAD2A, MYO5A, ZNF816, CWF19L1, SHROOM1, PRICKLE4, MXRA5, RASSF6, LYRM1, DOCK10, MME, USE1, IFITM1, NCOA2, IL12RB2, RAB24, DHX57, BCLAF3, METTL18

Column: pcbi.1010761.s009.xlsx-Epi_GEMs-V4523
Genes (44): SLC26A11, ZNF546, POLH, INTS3, CLU, IKZF3, SLC25A42, ZNF395, APMAP, CCN1, XPC, MIS18BP1, IL1R2, SLC38A12, IPMK, SPTLC2, CXCL3, PCMTD2, PHLPP2, PABPC3, BICC1, AMDHD2, ZNF880, SRCAP, MGST1, PTAFR, RABL2B, LYSMD3, S1PR2, FOXJ3, ARHGAP35, CLDN4, GCSAM, RBM27, CDADC1, NFATC2, ARHGAP26, COL5A2, PLOD2, ST8SIA4, LRRC7, TGFBR3, RHOB, NR4A2

Column: pcbi.1010761.s009.xlsx-Epi_GEMs-V4524
Genes (42): CORO7, GTF2H2C, CYBRD1, GON4L, CD69, HINFP, SNN, KDM7A, ZSCAN26, PRIMPOL, ASCC3, INPP5F, COL3A1, ARL8A, VNN2, TADA2B, XRRA1, S1PR2, CYP1B1, HOXD8, NUAK2, KLHDC1, RHOBTB3, ZNF684, ZCCHC2, TAGAP, HPSE, SUGP2, CMTR1, MEI1, INHBA, SLC38A10, RRP12, RIF1, TLR4, ZNF703, TBC1D14, MTERF1, FAM228B, ZNRF2, EFHC1, TBXAS1

Column: pcbi.1010761.s009.xlsx-Epi_GEMs-V4525
Genes (40): TOGARAM2, ARL4A, FCRL3, NLRC5, SRF, FAS, VCPIP1, IL1RN, AREG, ATP1B3, APBB3, AKR1C2, RELCH, ARHGEF6, PASK, TMEM164, RPRD1B, RBM41, CLEC16A, ZNF335, BIRC3, MTMR1, PPP1R10, H1-4, KCTD2, LRBA, SKIC2, ERMAP, TRMO, KIAA0232, MMRN2, PRICKLE4, CRIP2, ARHGAP19, TRABD2A, IL1A, SIPA1L3, IGSF6, ARB2A, ZRANB1

Column: pcbi.1010761.s009.xlsx-Epi_GEMs-V4526
Genes (43): CAMK4, TMPRSS11A, PEX39, KLHL20, PKIB, LAPTM4A, SEMA4A, MAP1LC3B2, LIMK1, IL1RAP, MYO5A, CCDC3, ZNF316, DNASE1L3, ZNF773, MAP4K5, DRC8, SPINK5, CD79A, KMT2D, CDH23, ITGAM, SERPINI1, GCA, ZNF865, PTCH1, ZNF48, CLDN11, BRD10, AGO2, BANP, GTF2H2C, LENG8, TGFBRAP1, RAB3GAP2, FANK1, WBP1, SAMTOR, TFRC, FRAT2, MDC1, CRADD, PTAFR

Column: pcbi.1010761.s009.xlsx-Epi_GEMs-V4527
Genes (40): CEP350, PPP1R21, KANSL1L, PIAS2, B3GALT4, EPB41, RAB29, GJB6, PDE7A, ZNF529, SOCS2, LAMA4, IKBKE, NOD2, SEC23A, PECAM1, PRKAB2, PLXDC1, SDC4, ZNF652, IL1R1, ARL4A, POU3F1, RPTOR, PRRX1, DOCK5, SPOCK2, KIF3A, LAMC1, TTBK2, CLSTN1, PANK4, MMP10, PIDD1, SMG7, DPY19L3, SAMD4A, SERPINB13, ZNF180, PLEKHA2

Column: pcbi.1010761.s009.xlsx-Epi_GEMs-V4528
Genes (43): CD209, GIPR, ASNSD1, MUC1, CENATAC, SPEF2, TMEM260, TRAF5, EPB41, CCL3, C1orf54, TNFRSF12A, INO80B, LCORL, LRBA, LMBRD2, PPP1R3E, SLC49A3, LYG2, TOPORS, NGLY1, DCP1B, HDAC7, FLCN, ZBTB24, CAMKK2, STXBP4, KCNJ2, POGLUT1, RGS9, PPP2R2B, MPZL3, SRGAP2, RDH13, TECPR1, RND3, KLF7, RRAGB, P2RY11, MXD1, MMRN2, PLIN2, HMGB2

Column: pcbi.1010761.s009.xlsx-Epi_GEMs-V4529
Genes (41): TIPE1, H3C10, POLR2J2, SYS1, VAMP1, BTN3A1, ARHGEF37, CCDC18, PPP1R9B, FOSL2, SGSM3, NIPAL3, C2, PTBP2, CTSZ, ST3GAL2, MBD5, MMP11, IFIT3, SPRR2F, RAP2C, CSAD, ARHGEF9, KCNN4, C3, NCAM1, SYNPO, TAFA2, ACSS2, CDH13, LAMA3, SH2D1B, IL1R2, WDR5B, YPEL4, GNG2, TP53INP2, CYTL1, ARK2N, WDR76, LRCH3

Column: pcbi.1010761.s009.xlsx-Epi_GEMs-V4530
Genes (46): ZNF395, LDLRAP1, ACAT1, SLC11A1, SRRT, H2AC20, GRHL1, SESN3, TCF20, F8A3, ATXN7L2, NPPC, TRAPPC2, CXCL3, SMIM22, TMTC1, ANKRD13A, ELK3, TNIK, DHX34, MAP4K2, FNDC3A, MAP1B, PCNX4, FCGR2A, KLHL28, ZG16B, DEPDC5, FANK1, HIP1, BTG2, FANCA, MAP3K10, TNFAIP3, ZNF354B, EBI3, ZNF317, ZC3H10, ECE1, NR4A2, ATF7IP, FEZ1, ZC3H12A, CXCR2, PIK3CD, TBCD

Column: pcbi.1010761.s009.xlsx-Epi_GEMs-V4531
Genes (41): NRDE2, CRABP2, SHLD1, AZI2, CLEC16A, PARD6B, CUL5, RFX1, GZMM, CLK2, CWF19L1, STX11, ELK4, SNCA, KCTD13, TAB3, ZNF813, SIN3B, TAF4, CAPN7, BCL11A, RSAD1, VPS18, IL32, MROH1, ZFP90, ADGRF1, EXOC6, SBF1, ZDHHC2, SLC31A2, CNOT11, SETD4, NOL9, SMIM43, APOL3, ZNF26, TMEM62, SETD1A, CRIM1, FRYL

Column: pcbi.1010761.s009.xlsx-Epi_GEMs-V4532
Genes (46): ZNF493, APOBEC3H, SPARC, CDCA7, SETD5, KLHDC1, NFIL3, PROSER3, NECAP1, TFDP2, CSKMT, POU2F1, POFUT2, FANK1, DNASE1L3, ADHFE1, MLYCD, NELL2, TNFSF14, ZNF551, SOS1, AP1S3, CDK6, SPMIP4, EP300, CLASP1, ACSL4, IL1A, LATS1, MMP9, ZNF276, PDGFRA, DHFR2, PHLDA2, ELMO1, ARRDC4, ACSS2, NBPF9, CD3G, MZF1, RAB30, ARAP3, GCLC, CBX4, BTLA, HSPB1

Column: pcbi.1010761.s009.xlsx-Epi_GEMs-V4533
Genes (45): ZNF350, SYNGAP1, SETDB1, FEZ1, CD2, ACSL4, ADA, OXSR1, ZBTB33, COL11A1, SYK, SLC22A15, PDP2, NFIB, MBD2, RANBP6, MCF2L2, ABHD10, GALNT2, PHC2, PARP4, CHD3, SPTSSB, GNB4, UPF3B, TRIP12, RREB1, MCOLN1, MGRN1, MTMR10, UBASH3A, SLC5A3, CDAN1, TARS3, DPP4, GNLY, FUT4, LMNB1, CCDC159, CDH11, GTF2H2, SPATA6, SLC26A11, SIPA1L3, AFF1

Column: pcbi.1010761.s009.xlsx-Epi_GEMs-V4534
Genes (43): KCNMB3, TMEM209, CCNA2, PPM1M, TRIM13, RAB9A, LPAR6, NBPF10, MMP25, SLC71A2, SCIMP, MESP1, ZFR, ZDHHC17, HIVEP2, C12orf60, MCTP2, COL18A1, PTGES, TMPRSS11E, PHC1, ALPK1, NXPH4, NCOA1, RFFL, PILRB, EFNA1, RNF214, COL1A2, FAS, IER3, ZNF500, PDIK1L, ASCC3, RGS1, ZFX, ZSWIM8, ZNF419, VPS13A, SERPINB7, RALGAPB, SMIM22, ADGRG5

Column: pcbi.1010761.s009.xlsx-Epi_GEMs-V4535
Genes (43): CCAR2, TMEM176A, ZNF398, ZNF484, ITFG2, AP3M1, CHML, NRIP1, RPS3A, HCK, TMEM168, ZMIZ1, HDAC4, SLC25A45, LOXL2, FAM76A, RAB20, AHNAK2, ZNF143, OAS1, PHF12, ICA1L, ARMC7, PRH1, JAKMIP2, PLK1, CCL22, MEF2D, SAA2, ACAA2, IQSEC1, PXYLP1, FAM13B, TRANK1, ZDHHC2, AGER, COG1, SECISBP2L, BAHD1, TMEM158, OGG1, ZNF253, KIN

Column: pcbi.1010761.s009.xlsx-Epi_GEMs-V4536
Genes (45): PLCG1, HK3, KLF12, ZNF708, ZNF891, KMT2B, BTN3A1, CH25H, PCSK1N, YTHDF1, TTBK2, PLEKHG2, VWA5A, FXYD7, ZNF80, PPP1R12C, APBB1, ZSCAN18, CYB561D2, TIE1, NCOA1, DOP1B, BRD9, NOP9, HTRA3, MCRIP2, SLC35A3, ZNF284, SH3BP2, N4BP1, ZMIZ1, ECD, CCND2, MCAM, RGPD5, LUM, KLF11, RASGRP4, IFI30, VSIG1, CAPN10, KCNK5, ECM2, TSPAN7, PAEP

Column: pcbi.1010761.s009.xlsx-Epi_GEMs-V4537
Genes (42): NMUR1, F8A1, RBP5, CCP110, ZKSCAN8, POGLUT1, AGGF1, COCH, DSTYK, ZNF845, ZNF652, CCDC102B, FCAR, NDST2, N4BP1, RAB11FIP2, CD244, ZNF516, KRT7, TRAF1, SLC25A24, SLC15A4, ATF5, SIPA1L3, ZBP1, MMP11, CPPED1, GAB2, SPEN, H4C5, NUAK2, SAMTOR, CA13, MED26, ADGRF1, OTUD5, CLMB, FCGR3A, LEPR, SMARCA2, MAOB, JMJD6
